Paper: PMC6168386
Source: Rummagene, which extracts columns of genes from supplementary tables. Genes are given as human symbols even where the study used another organism, and not in the table's order.

Column: v1.xml-Table_3-Gene
Genes (6): KCND3, KCNJ8, SCN10A, SCN4A, SCN5A, SCNN1A
